Source: Rummagene, which extracts columns of genes from supplementary tables. Genes are given as human symbols even where the study used another organism, and not in the table's order.

Genes (7): TGFBR2 SMAD4 SMAD3 ACTA2 TGFBR1 FBN1 COL3A1
Column: v1.xml-Table_1-Unnamed_0; v1.xml-Table_2-Gene

Paper: PMC9837827
